Paper: PMC6706138
Source: Rummagene, which extracts columns of genes from supplementary tables. Genes are given as human symbols even where the study used another organism, and not in the table's order.

Column: jbm-4-4-e81.nxml--Receptor
Caption: **Table 1**  EC50 values, efficacies and membrane staining of different receptors in pFN210A and pFN210A-Rho-tagEC50 [μM]OR1A1OR2M3OR2W1OR8D1OR10J5OR51E1Olfr16DRD1d
Genes (8): DRD1, OR10J5, OR1A1, OR2M3, OR2W1, OR51E1, OR8D1, QPCT
